Gene lists read by software from the paper's tables and supplementary files (Rummagene). Names were converted to human gene symbols, whatever the organism studied; row order is not kept.

Genes (7): DVL2 WNT5A FZD2 DVL1 ROR2 DVL3 NXN
Column: dmm-17-050584-s1.pdf-0-Gene

Paper: PMC11247504
